Source: Rummagene, which extracts columns of genes from supplementary tables. Genes are given as human symbols even where the study used another organism, and not in the table's order.

Genes (362): ABCA1, ABCA12, ABCA4, ABCB1, ABHD12B, ABTB3, ACACB, ACBD5, ACSS2, ACTB, ACTC1, ADAMTS20, ADCY9, ADGRB3, ADH7, AHDC1, AHR, ALX1, ALX3, AMELX, AMER1, ANOS1, ARHGAP26, ARHGAP29, ARID3B, ARID5B, ASXL1, AVP, B3GLCT, BCAR1, BCL3, BCOR, BMP2, BMP4, BMPR1A, C2CD3, CADPS, CAPZB, CBFB, CCNE1, CDH1, CDH19, CDKN1C, CDON, CELSR2, CFAP57, CFDP1, CHD7, CHN2, CHRNA1, CHRNA7, CHRNG, CILK1, CLPTM1, CLPTM1L, CNTN1, COG5, COL11A1, COL11A2, COL17A1, COL2A1, COL6A2, COL8A1, COL9A1, COL9A2, COL9A3, COLEC10, COLEC11, CPLANE1, CREBBP, CRISPLD2, CRTAC1, CTNNA2, CTNND1, CYP1B1, CYRIA, DAB1, DACH1, DCAF4L2, DDX59, DEAF1, DEFB124, DENND4B, DHCR7, DHODH, DHX35, DICER1, DKK1, DLG1, DLX4, DNAH5, DSC3, DUSP22, DUSP6, DVL3, DYNC2H1, EFTUD2, EIF4A3, EP400, EPG5, EPHA3, ERCC5, ESCO2, ESR1, ESRP2, EVC2, EYA1, FAABTP, FAM120A, FAM20C, FBLN1, FGD1, FGF10, FGF8, FGFR1, FGFR2, FGFR3, FILIP1L, FKRP, FKTN, FLNA, FLNB, FOXC2, FOXE1, FOXF2, FRAS1, FREM2, FZD2, FZD6, GABRB3, GAD1, GADD45G, GAS1, GDF11, GJA1, GLB1L2, GLI2, GLI3, GNAI3, GNG12, GOSR2, GP6, GPC3, GPC6, GREM1, GRHL3, GSC, HDAC8, HEMGN, HLA-B, HOXA1, HOXA2, HS6ST1, HYAL2, IFT140, IFT88, IGF1R, INPPL1, INTU, IQGAP2, IRF6, ISM1, JAG2, KANSL1, KDM1A, KDM6A, KIAA0586, KLF12, KLF4, KMT2A, KMT2D, KRT18, KRT8, LARS1, LHFPL2, LHX8, LIPH, LOXL3, LRFN1, LRP6, LRP8, LRRC37A2, M1AP, MAF, MAFB, MAPRE2, MAS1L, MASP1, MBTPS2, MEIS2, MEOX1, MGMT, MIB1, MID1, MMAB, MMP16, MMP2, MMP3, MN1, MRPL53, MSX1, MSX2, MTHFR, MVK, MYC, MYH3, MYH9, MYMK, NBAS, NECTIN1, NECTIN2, NEDD4L, NEK1, NIPBL, NOG, NOTCH2, NRG1, NTN1, NUDT6, OFD1, OVOL1, PAX3, PAX6, PAX7, PAX9, PBX1, PCDH15, PDE9A, PDGFC, PDGFRA, PGM1, PHF8, PHGDH, PHYH, PIBF1, PIEZO2, PIGA, PIK3R1, PIK3R5, PKNOX2, PLCB4, PLEKHA5, PLEKHA7, PMEPA1, POLR1C, POLR1D, POMT1, POMT2, PORCN, PPP1R21, PPP3CA, PRDM16, PREPL, PRICKLE1, PRKG1, PRKN, PTCH1, PTER, PTHLH, PTPRS, PVR, RAD54B, RBFOX3, REN, RGS12, RHPN2, RIMS3, RIPK4, RPGRIP1L, RPL5, RPS26, RSPO2, RYK, RYR1, SATB2, SCAMP1, SCN1A, SCN2A, SEM1, SEMA3E, SEMA6D, SEPTIN8, SERBP1, SF3B4, SHH, SHROOM3, SHTN1, SIX1, SIX3, SIX5, SKAP1, SKI, SLC19A1, SLC25A2, SMAD2, SMAD3, SMC1A, SMCHD1, SNAP29, SNED1, SNTG1, SOX9, SP8, SPECC1L, SPRY1, SPRY2, SPRY4, SRCAP, STAC3, STAG2, STK11, SUFU, SULT2A1, SUMO1, TAF1B, TANC2, TBX1, TBX10, TBX22, TCOF1, TCTN2, TCTN3, TFAP2A, TGDS, TGFA, TGFB1, TGFB2, TGFB3, TGFBR1, TGFBR2, TGIF1, THADA, TIMP2, TMCO1, TP63, TPM1, TRAF3IP3, TUBB, TXNL4A, TXNRD2, TYMS, UFD1, UGT1A9, UGT3A2, UNKL, VAX1, VPS13B, WDR11, WDR35, WNT3, WNT5A, WNT7A, WNT9B, WT1, YAP1, YWHAE, ZBTB24, ZEB2, ZFP36L2, ZNF431, ZNF750, ZSWIM6
Column: NIHMS1876741-supplement-Supplementary_Table_1.xlsx-Sheet1-Supplementary_table_1_List_of_genes_previously_associated_with_orofacial_clefts_based_on_human_and_mouse_data
Caption: compared them to a list of genes previously associated with any type of OFCs (**Supplementary Table S1**)

Genes (159): ABAT, ABCC1, ABCC6, ADGRG3, AGAP2, ALAS1, ALG10, AMZ1, ANGPT2, ANKRD13D, ANPEP, ANTXRL, AOAH, ARHGEF10, ARL5C, ASGR2, ATP11B, AZU1, B3GNT8, B4GALNT3, B4GALT5, BOD1, CARS1, CATIP, CCDC146, CCN4, CD164, CEBPE, CEP57L1, CFD, CIBAR2, CLDN15, CORO2A, CPEB4, CRIM1, CTSG, DOC2B, DOK3, DTNBP1, ELANE, ELMO1, ELMO3, EMILIN1, ENG, ERG, F2RL2, FEZ2, FHL3, FXYD1, FXYD7, GJD4, GPR21, GPR84, HAAO, HLA-DPA1, HLA-DQA2, HLA-DQB2, HLA-DRB5, HOXB8, IFITM10, JARID2, KASH5, KBTBD11, LGI4, LPO, LRG1, LRRC3, LTC4S, LY86, LYNX1, LYZL2, MAML1, METTL22, MGRN1, MKRN3, MPO, MTMR7, MYBPHL, NCOA4, NDRG1, NECTIN4, NFE2, NFIC, NINJ2, NLRP3, NNAT, NOL4L, NRROS, NUDT16L1, NUP210L, OMA1, OR4C12, OSBPL5, P2RX1, P2RY12, P2RY13, P2RY2, P4HB, PAX8, PCDHA10, PCDHA9, PCDHB4, PDLIM7, PHYKPL, PILRA, POMZP3, PPARGC1B, PPP1R27, PRAM1, PRKCD, PRTN3, PSD4, PSMA6, PTPN1, PTPN12, PWWP2B, RAB24, RHOU, RNASEH2C, ROPN1L, RPH3AL, RREB1, RUSC2, S100A8, SCARB1, SERTAD2, SF3A3, SLC23A2, SMAD5, SMIM24, SNCG, SPI1, SPIDR, SRR, ST18, STX2, SYT12, TACSTD2, TCHH, TGFB1I1, TGFBI, TIMM23, TKT, TMEM121, TOMM20, TRPM2, TSPAN18, UACA, URAD, USP32, VILL, VPREB1, ZFP57, ZNF19, ZNF385A, ZNF710, ZNF727, ZNRF2, ZSCAN10
Column: nihms-1876741.nxml--Gene
Caption: DMPs from the Twin 2B > Twin 2A group and observed 169 genes enriched (**Table 4**)  Gene ontology/enrichment results obtained from GREAT for Twin2B > Twin 2AENSG00000259680AZU1TMEM121TGFBIKBTBD11GPR97SMAD5ELANEHLA-DQA2CEBPBPPP1R27CFDPRTN3MPOTRPM2OMA1MGRN1ZFP57JARID2EMILIN1PTPN1SPI1ANKRD13DOSBPL5CLDN15NUDT16L1PWWP2BFAM92BMKRN3C2orf62NINJ2FXYD1CPEB4ASXL1P4HBCARSAMZ1DAB1RUSC2BOD1PRKCDNFE2LTC4SC20orf112NDRG1ENGALG10ZNF385AGPR84SCARB1TMEM105RHOUIFITM10PRAM1DUSP22RNASEH2CZSCAN10DTNBP1TMEM78METTL22ABCC1B4GALT5CRIM1S100A8URADUSP32ATP11BHLA-DQB2ANPEPRREB1SF3A3FXYD7RPH3ALRAB24TOMM20PAX8B3GNT8OR4C12B4GALNT3ROPN1LSERTAD2FEZ2DOC2BHAAOARHGEF10GJD4ABATSPIDRLY86STX2HLA-DRB5SRRGPR21P2RY2VPREB1DOK3LPOABCC6F2RL2VILLPSMA6PDLIM7CORO2AAGAP2FHL3NNATLRG1MYBPHLAOAHZNF727ASGR2PHYKPLLRRC3MTRNR2L1ELMO3NCOA4PCDHB4SNCGZNRF2PCDHA9NRROSSYT12P2RY12UACACTSGTCHHPCDHA10TIMM23TACSTD2ZNF710NLRP3PILRATKTMTMR7TSPAN18LGI4PVRL4PTPN12ALAS1CCDC155ST18CD164CCDC146TGFB1I1HOXB8HLA-DPA1CEP57L1WISP1P2RX1ELMO1PSD4LYZL2NFICLYNX1SLC23A2P2RY13ZNF19ANTXRLERGC19orf77NUP210LPOMZP3SLC19A1ARL5CPPARGC1BANGPT2CEBPEMAML1

Paper: PMC10019782
